Paper: PMC10045285
Source: Rummagene, which extracts columns of genes from supplementary tables. Genes are given as human symbols even where the study used another organism, and not in the table's order.

Column: biology-12-00347.nxml--Serum_Markers
Caption: significant differences in all serum biomarkers between patients and the control group. (Figure 1, **Table 2**)  Statistical analysis of serum biomarkers in all study groups. Mann–Whitney test for all markers measured in the serum of both groups (control and AS); alpha was set at 0.05 C and AS. Abbreviations: C (control); AS (aortic stenosis patients); Irisin (FNDC5); periostin (PN); osteoglycin (OGN); interleukin 18 (IL-18); high-mobility group box 1 (HMGB1); proprotein convertase subtilisin kexin 9 (PCSK9)IL-18HMGB1PCSK9OGNPNFNDC5
Genes (5): FNDC5, HMGB1, IL18, OGN, PCSK9
